Paper: PMC9065476
Source: Rummagene, which extracts columns of genes from supplementary tables. Genes are given as human symbols even where the study used another organism, and not in the table's order.

Column: Table2.XLSX-PAM_result-id
Caption: Click here for additional data file
Genes (10): RGS2 A2M MMP3 DEGS1 TIMP1 S100A4 MMP1 CFHR1 SELENOM CEBPB

Column: Table2.XLSX-GSEA_top3rd_core_genes-PROBE
Caption: Click here for additional data file
Genes (191): LYZ PIGB ACVR1B CDIPT PKN2 IRF3 SPTAN1 VBP1 RAPGEF2 SRF SYCP2 VCL HAL PITPNM1 GANAB CDK14 TMT1A STK24 CLASRP HMGB1 LCAT SRPK1 ZBTB16 AQP9 ALDH6A1 PDE6D NEU1 CUL4B ATP5MC3 MSL1 NCAPD2 MAP3K3 ATP6V0A2 CHI3L1 YIPF1 MPG BAD CS TIMP2 RNASE2 ABHD2 SBNO2 ZNF467 UPF3A GAA F13A1 DAPK2 ARHGEF6 DSTYK MAP3K5 BBLN HAT1 ANAPC5 CCN3 FBXL5 RPS11 MAN2A2 ALOX15 LMO2 TBC1D1 H4C3 NPTN SULT1B1 DLGAP4 LSM6 UCP2 SULT1A1 SCO2 SIVA1 AOC3 FCAR CLSTN1 FGL2 OAT CLPTM1 DCTN3 FLII VPS13B NDUFAF1 PPP1R12B LCP1 MAN2B2 PINK1 NAP1L1 PCNX1 TPST1 VNN2 CNTN6 PTOV1 RPL11 HDAC5 PSMB4 PEX19 RTF1 JAK1 GDE1 DOCK2 TAGLN2 TATDN2 RPA1 GRAMD1B MYO5A ASAH1 SYNE2 ZNF516 DGAT1 PYGL CAT EPHB4 SIPA1L1 TOB1 ZNF185 PTGS2 PBXIP1 RAF1 MYH9 EVI2B NCOA4 PGLYRP1 TAF2 AGPAT1 CCPG1 SCP2 S100A4 EIF4G2 S1PR4 XRCC1 XPO6 AOAH FRY DMXL2 ACP3 LIN7A ITPK1 RPL29 RPL27 PRPS2 MGAM IQGAP2 ZSCAN26 STIM1 CDK19 SLC9A1 MICU1 STAT3 RPL38 BEST1 ZMYM2 ZBED1 CEACAM4 GBA1 TSPAN2 DYRK2 ATP5MJ PRKDC ANP32A CXCR1 SCAP S100A12 MTMR1 ADD3 TLR2 SFN MEGF9 FKBP5 CALCOCO1 INTS1 GRN DGCR2 TMBIM6 STAT5B FAM120A BASP1 FCHO1 KATNIP CDKN2D DNAJB1 PACSIN2 KCNQ1 AGER AOC2 MPPE1 OSBPL8 POLR2F TMX4 IQGAP1 SRSF5 CPNE3 CBX7 GNAS MTHFS

Column: Table2.XLSX-Combined_String_interactions-node1; Table2.XLSX-Combined_String_interactions-node2
Caption: Click here for additional data file
Genes (12): TIMP1 CXCR1 MMP1 TLR2 MMP3 FPR1 A2M S100A4 LYN FPR2 TREM1 CEBPB

Column: Table1.XLSX-GSE107865-Gene_symbol
Caption: Click here for additional data file
Genes (1000): SLPI MACROD2 PTPRCAP LGALSL CLDN22 ZIM3 PCGF5 TRPS1 PPP1R16B LTBP4 TALDO1 CIBAR1 CLPP H3C1 NFIL3 GREB1L ATP9A SOD2 IMPDH1 OSBPL11 RORA FOXD1 DNTTIP2 GPRIN3 NACC2 SAR1B S100Z AGO4 RPLP0 PRTN3 FASLG GPC6 RHNO1 ASB1 CEP63 NDUFAF2 PDE8B ETS2 TAS2R39 ENSA CD2 MAF PHKG1 TMC2 LAX1 IL32 ANKRD37 KMT2A RILP BOLL VDR OR11H4 GPR171 NECTIN3 FBXO31 GAGE12F TBL1Y MINDY1 TPRG1 CRYBB2 GZMK PID1 AZU1 RERE SCD5 KCNIP1 PCM1 LZTFL1 KIF20A OR13C8 SH2D4A CD226 KBTBD8 N4BP1 PEX10 PNO1 RNASET2 GLB1L DUSP1 FUT8 PDE4B SLC16A10 PRKAR1A SMIM22 FAM81A DENND2B STAT4 TLR2 DICER1 DUSP5 CHN1 RPL23A ZNF703 OLFML1 TMEM244 VWF EXO1 SNRK TRIM3 MCOLN1 DYNLT2B NADK PTX3 CASS4 ZNF831 IFT25 SLC30A4 PI3 SLC25A53 NDUFAF7 AADACL2 NUMB EDIL3 PIGB TMEM242 DUSP2 PREX1 NFATC2 TIMM50 ZNF28 SRGAP1 GLB1L2 AOC2 NUP107 DGLUCY CYP4A11 PTPRM ARHGAP32 PPCDC PRMT6 MBIP ARMC1 SORL1 TLE3 GNGT1 RAB9B BICC1 MFSD6 UQCC1 ASCC2 RPL8 MAT1A CROT ZNF526 MRPL57 FAM107A MVB12B ARL6IP5 CLEC12B C3orf62 RAD51 UMOD AQP11 GAS6 PLEKHG1 GRAMD2B ADGRG6 VASP PHTF2 DDX25 KCNJ15 SLC26A6 GAGE4 DIPK1C SPATA31E1 PIK3R3 KLHL10 B3GAT1 KLHDC8B GARIN6 SMIM14 LACRT LRRN3 PDHA1 SLC19A1 PRKD2 GNB4 CDYL TRO MARCKS CYBRD1 DRG2 LRRC71 PCDH12 THEMIS2 DOCK4 MMP27 TBC1D14 ST6GAL2 MSI2 ABHD17A STEAP4 RYBP PUM3 CDH9 RRP8 LITAF ADAMTS14 JOSD1 PARP15 RFX5 TECPR2 CXCR1 CORO2B ACOX1 IL6R TRAM1 HS3ST3B1 DMRTC2 GRB2 TMEM181 P2RY12 REXO2 GTSF1 PDPR CCL16 GPSM2 ITLN1 FUT2 ARAP1 PPP1R1C RPS27L CD209 MEX3C DFFB PNPLA6 STX2 ITGB1 CHORDC1 SOX10 CYP4F22 DUSP6 S1PR1 MACF1 PAXX GIPC1 CKS1B MBP OAZ2 MST1R CDCA2 PURA EPHB1 S100B PELI1 BTBD18 DECR2 NUAK2 EIF2D CDC42BPA SMCHD1 SEC14L1 DTD1 PKD2 MME CHML MANEAL BPIFB1 C1orf141 TNFRSF9 CCZ1 BOC ZNF630 SVIL TCTN3 ACTN1 LYSMD4 NRCAM TPD52 SPEF2 TOX BACH1 QKI RBM47 ANP32D GK5 EVC2 TRIM49 ALB PRAC2 BBC3 FLOT2 RARA SLC38A10 MMP26 MYBBP1A CEP192 CDC25B TJP1 REM2 GOSR2 SRR TAS2R3 ACKR3 UBE2R2 CGNL1 RABL2B CDK6 GSN PITX3 SCARB2 IL36G FBXL7 STRN4 ZNF254 MYBL1 RUNX1T1 TDO2 HFM1 WWP2 DEFA3 EDAR RSPH4A ICAM3 HTATSF1 ST20-MTHFS INHBC SLC35B1 TUBB2A YBX2 CTNNA3 NECTIN4 TEX35 UBN1 SYNPO2 NEXN FAM110D OR8J3 IFNGR2 QPCTL UBXN8 RNF17 FCHO2 RAB31 KLRC3 ST6GALNAC2 ALDH1A1 PROX2 ABCA2 CCDC9 ATG13 EIF5 MED12L BID MAP4K5 LAMP2 E2F6 NAA25 OR6B1 VBP1 DCAF16 CEP19 BRIP1 ALPK1 RPGR ARPP21 TMEM252 HACD3 ZFP82 DTHD1 SIM2 MDFIC IQGAP1 ZBTB40 FAM171B HYI FHIP1B RAP2A MED13L PEX5L NRBF2 LPAR4 F11R KRTAP15-1 BTBD3 SERPINA7 CES1 MPZL3 DGAT2 KCNJ2 TTL PPIF CREB3L3 NSD2 UPF3B CIB4 IGF2R FFAR1 ZNF280C SLFN13 PISD DYNC1LI1 FPR2 PATL2 OGT NUTF2 ANKRD36B ELOVL6 SELE CTBS PAIP1 SMAGP KCNQ3 ABHD5 ERVV-2 VN1R4 ALG9 IFNAR1 EIF5A2 SLC25A40 KRTAP21-1 SLC19A2 TNNI1 NIPAL2 PYROXD1 ARID5B PTPRJ FBXW10B SMCP CAPSL LST1 ITLN2 LRRC3C HEPHL1 HAUS4 GALE DLEC1 ETV5 TESK2 TTC13 ZNF467 TIAM2 IDNK MANBA SLC31A2 CST7 ZFYVE21 SPOPL PLAUR TLE5 EEF2KMT EGLN1 CBL CCDC152 ASPA POLA1 NEDD9 KRT23 H3-4 ITPRIPL1 GINS2 ITGA5 HAL KCTD16 SPTLC3 PACSIN2 USP17L7 CTBP1 FSTL5 EXD3 PTRHD1 MEFV TNFRSF10C LIG3 DCP1B MPRIP MIS12 RPAIN CNTNAP3B TMEM164 DUT GAGE12G ALDH7A1 CD81 DEXI ZFP64 ARHGEF3 TAGLN2 NDUFA6 MOS ITM2A FFAR2 CSF2RA MOSPD2 RGS2 FBXL14 UBASH3A CLDN34 ZP4 DHCR24 EVA1A STARD10 RCOR1 DDA1 EPB41L2 COPS9 S100P DNAJB5 HLTF GTF3A EMC8 TEX30 PUS10 TBL1X SLC7A13 IDI2 BOLA2 MTR TGDS ERAL1 PIGX PNMA1 SEMG1 SKAP2 ANKRD13A LYZL1 FYRD1 CDC16 SLC35B2 MEI1 TIGIT SLITRK2 C8orf58 CHIC1 ASAP1 PHC2 C11orf96 MAJIN PTPN22 GRAP2 EPB41 PRAMEF11 AMMECR1 ZBTB8A DNAH14 CIMIP2C BMPR1A APOBEC3D RASAL3 DDHD1 CCNG1 ARNT2 UPK3BL1 LCORL PTK2 COLEC12 UBFD1 GNAI1 GHRHR APOBR LRATD2 ZNF684 CLTCL1 MTCL2 JAKMIP2 LMTK1 EIF2B4 MTERF1 KRTAP4-12 OR4D11 NUBPL OR52K2 TSPAN17 PTGER2 ISL2 GNG4 PALB2 RPS11 FCGRT HDDC2 RELT PLEKHO2 TRIM48 H3-3A ZBTB41 DDX4 CEACAM3 PADI6 GNAQ ITPK1 AFG1L TAS2R50 CRYGN CCR4 SNX16 RPS19 CMPK1 ERCC8 ZNF474 LONRF1 OR10K2 CYTH4 CEACAM6 ADAMTS7 USP45 SMURF2 TMEM125 MSL1 LRRC4 CLDN1 CRLF3 TREM1 PECR CDK19 CCDC167 SUSD6 GPC4 NCKAP1 ACYP2 SAXO4 CHI3L1 ALKBH3 SULT1C2 OR8B12 ARHGEF7 SLFN12L ARSK FNIP1 RXRA CCDC125 GLT1D1 BORA GALNT10 NLN TRAM2 CHST8 KCNC2 TP53TG3B SLC26A7 SMCO4 YJU2B IMPA2 CNN1 ZNF662 RCN2 BTNL3 NAPEPLD ARL6 ALG11 TMEM236 TMEM171 CFAP141 EID1 SH2D2A TTLL4 LZTR1 CHM PRKAG3 IFT20 MTX2 FCGR3B ABHD10 PITPNA LRP12 MKRN1 VWC2 IL21R RAB21 HID1 CHMP1B HOXA2 TSSK1B SPATS1 SREK1IP1 GPHA2 GPHRB PNPLA5 CTSW ZBTB14 PLXNC1 DEFA1 ZCCHC10 STAMBPL1 PLSCR4 TSTD2 DIS3L CYP4A22 BSN ACTC1 RAB11FIP4 C12orf43 FPR1 PSMF1 TAF9 FKBP6 RTL5 PLEKHF1 BOLA3 FCRL6 CNEP1R1 B3GALT2 TRAF1 USP32 POFUT4 RTBDN MX2 FRAT1 RNASE1 NTRK3 ARRDC4 PDGFD RNF19B SERPINI2 MTMR8 HDAC5 KIAA1549L GPHRA ANXA2R SH2B2 MED29 NGDN RTF2 ANKRD30A ZNF383 SUGP2 SPIN2B LRRC25 NUSAP1 RELL1 CD160 C1orf226 NBR1 TRPM6 SNX11 TNFAIP2 VSIR CCNJL GPR151 CDKAL1 TRPV1 HS3ST2 MATCAP2 PNOC TMPRSS4 DCAF5 NISCH MRPL23 FOS TTC38 SYK HNF4A SEBOX LRRC8A PYCR1 SOST NT5C TNIK MRTFA RARS2 FEM1B NADK2 RTRAF CEP290 TPD52L1 TMCC1 HUWE1 PA2G4 PTTG2 ZDHHC18 CASP5 MAP4K1 CDKL4 NCF2 ADGRE5 COQ5 CISH RAC3 DMWD TGFBR3 CCDC92 DDX52 RAB4A CNPY4 BSG HRG RETREG3 XPO6 FCGR3A MEGF9 FANCG UBXN2A MAK PRRG4 SYT1 WDCP NTM NDEL1 GFI1 MICAL2 GPR173 WNT10A DCAF12 ZNF248 SMAP2 COL6A3 DEFA1B SIRPB2 XG PRR11 OR10A2 FKBP11 ICOS ZNF619 VMP1 ARFIP1 ZNF585A BTNL8 DEFA4 DCUN1D2 PNP DBH DMTF1 ZBTB47 PLPPR2 ZNF366 THUMPD2 ZCCHC13 LYN CEP41 KCNJ13 MUC17 CIRSR PRY2 CMTM2 KIF21A CENPU DNAI3 DNALI1 FAM174A KLF12 POLK HSH2D ZNF479 GPR174 PTPRU FBXL13 NMB ZSCAN18 PTAFR NINJ1 NMUR1 DDHD2 CXCR2 SYNE1 HJV IL13RA1 STAM2 CDC42EP2 FBXO44 SLAMF6 IRX5 ATP6V1A TFPI2 DBF4 DAW1 NUTM2F PPP3CC PPP4R1 CAMSAP1 CYP4V2 AMD1 GPS1 CYRIA RTCA CNN2 CST1 SLA2 RNF128 AIMP1 SLC16A1 ICMT SIPA1L1 SPANXN2 CCL5 MYH6 TRIM13 OR2L2 CST4 SNX9 NUDT6 SPI1 DNAJC17 COA6 SLC25A19 DLG3 GPR18 RRAS2 WWC3 PAPPA ATG4A FLT1 MBOAT7 TTC14 OFD1 LRRK2 HOXB1 BICD1 TRIM40 ATPAF1 PABPC1L2B KDM4B TMEM64 SLC9C1 USP46 RANGRF SYBU NHS MIF RNF144B DOCK5 SNX10 INHBA CPQ HACL1 RGS9 LAG3 PIK3CD TBX21 OR4F6 C5AR2 PPARGC1A PHPT1 SUN2 DEFB129 INCA1 DNAJC27 DNAAF6 RNF149 SERPINA1 CHIT1 SLC15A4 TMEM208 CDON H2BW2 CPPED1 LIPM RNF24 RWDD3 RASGRP1 KIF13A CHST15 RAD51B ILDR2 TMEM154 HRH2 CLEC12A MIS18A ANKRD34A TAGAP HCK C12orf75 GAGE12H IRAG2 TPST2 BMP5 ZBTB7A YPEL1 ASS1 SDHA RBM23 HIPK3 ATOH7 SBF2 CNGB3 STAT3 RAB11FIP1 TRIB2 OSBPL3 SMIM24 SOCS2 CLRN1 ADGRE3 FOXC1 TUBA1A WWC1 GPR157 DUSP8 TMPRSS3 TBC1D19 EPPK1 SLC39A10 RUNX3 TSC22D3 TMEM53 SLC43A2 SETBP1 GNG2 TRNAU1AP TMCC3 USP49 LIPI BNIP5 MBD1 DUSP28 SLC11A1 DPH5 F2RL1 RAB3D SYT11 SERF1B

Column: Table1.XLSX-GSE111761-GENE_SYMBOL
Caption: Click here for additional data file
Genes (2221): EPHB1 TRAF1 OLFM1 CACNA1E TRIM27 ABCC6 IL15RA MMP15 LRRC10 MALL CD37 DIO2 CREB5 CCR2 AHCYL2 ACSM2B FA2H ERLN FOXA1 MAB21L4 HOXA6 EPB41L1 AMT CAMSAP3 TLCD4 ITGB2 SYT8 TLR8 HAS3 TFCP2L1 ICA1 RAB25 TNNC2 MSANTD1 MORC1 CYP2S1 TFF3 PXMP2 MCEMP1 CBLN2 SNX20 LZTS1 IKZF1 FAM89B CLEC2D NAT2 RGS16 ALKAL2 SFMBT2 AUTS2 PABIR3 ZNF563 SLC22A5 IL12B TOM1L1 OTUD7A TNF HMGA2 ADAM8 C6orf136 PRDM15 PLLP CDHR1 SP140L GPR119 ARSF PRDM1 PGAP3 PLA2G4C CMTM4 ASL ITGA3 PATL2 CNR2 EYA2 HADH UBASH3A LOXL2 BASP1 CSF3R RBM14 EGFR PLAAT2 ZNF80 BFSP2 PDGFRB PRELID2 STYK1 CYCS TSPAN8 ANGPT2 RBP2 ABCG8 PF4V1 HIP1 ADCY5 SGK2 B3GNT3 LTF MEP1A PCSK6 COL4A4 PTGFR NLRP3 CLIC5 FCER2 MTUS1 IRAG2 LAIR2 LRATD1 CCL15 ANXA13 KIF16B SLC25A10 CCL7 SCIMP GPR132 SRI KALRN CASZ1 EFNB2 FYB1 TEX29 PMCH CYP4F12 NKX6-3 PHACTR1 IL4I1 PRSS8 UGT2A3 ADGRA3 PLCD3 CDHR2 FCGR3A SAA1 HLA-DOB ZBTB32 CIBAR2 CWH43 DCN CCDC196 DMRT2 PLEK2 IFT172 TFAP2C ESRP2 CD52 TRPV2 RAB33A DPYSL4 TLCD2 TMEM156 WNT2 PPP1R14C HOXD1 SLC20A2 KCTD7 GPER1 IL1B SHROOM2 FMO3 GZMK PLP1 LUM CEP128 GPR65 CCL17 TBC1D10C GPR174 HP CHP2 LRRC75A ABO SLC30A10 F2RL1 PRF1 FCRL2 FGR HAVCR2 PGCKA1 MS4A10 CIMAP1B CSF2 ESRP1 TNFAIP8 GZMH SCGB2A1 CHI3L2 MTMR11 GLT8D2 TOX3 ADCY6 DSP LYG2 KLHL5 DNAJB13 PDE4DIP MAP3K8 CLEC4A LAMA1 EPS8 ZNF267 VMO1 KCNK5 PYGB KRT8 RHPN2 LILRB1 TNFSF4 MSH5 SNX10 ADAMTS14 IL17C FSIP2 SOD2 CLNK USH1C NABP1 HYCC1 SPAG1 PLEKHG2 FAM110C TRIM22 UGT2B11 GJD3 CPXM1 CCR7 CCDC85C PLPP2 SLC44A3 FBLN2 ADORA2A JSRP1 HPGD VNN1 ARHGAP25 SPDYE2 ACSS2 ACOT11 LTB TNFRSF10C NLRP7 EPHA10 FCGR2B TAGAP EPHX2 PODNL1 RPRML C3 HHLA2 FFAR4 ELOVL3 CLEC4G SULT6B1 DNAI4 TUFT1 MAPK11 ADAMTS17 CYP4F2 IGF2 STAR CLCA1 MACIR RNF144B BICDL2 ATP1A4 SPINT2 CD1B GPC4 CCDC88B PATJ PRR5-ARHGAP8 SLC1A2 LY86 SIRPB1 STX11 C17orf107 TJP2 RIPOR2 MYO7B SOSTDC1 TACC2 MAG ITK RNASE3 FRK CYP27C1 LPCAT1 ABHD11 AXDND1 FEV LILRA2 TNFAIP6 CHST6 STON1-GTF2A1L CRTAC1 IL19 SAMD4A IL7R GFPT2 SLC7A5 MMP14 MEGF6 COL3A1 AKAP19 APOBEC1 OTOP2 EXPH5 C3orf52 SLC16A9 CD40 NLRP12 MAGIX FAM167B PDLIM4 CTSK ELK3 NAALADL2 IDO2 ARHGEF38 PTHLH MPV17L HLA-DQA1 CFAP54 CXCR2 BATF TMEM141 CD22 DDO REP15 BATF3 ATP7B IL26 KCNE4 SAXO5 CCNI2 IRF6 FNDC11 DEMA1 SLC52A3 CA13 RNF43 ERC2 FRRS1 HTR2A SNX22 ACTL7A TMEM45A MLC1 DMRTA1 IYD SLC26A2 GRIA4 ADPRHL1 SLC22A15 B4GALNT2 FAM151A NGF RPS6KA6 UMOD VAV1 SIRPD GDA ATP1A2 SSUH2 ADAM32 HOOK1 LEKR1 KIF12 HTR3C SLC66A3 DTNB HDHD3 PRR16 METTL27 ABCG2 PTAFR ACSL5 CIDEC YBX2 OTULINL MEGF11 TESMIN BCAS4 ENTPD8 SPOCK2 HPSE2 SEMA3B CD3G ESR1 SAA4 NGEF KCNG3 MYO1G ZNF831 SLC17A9 AIFM3 PECAM1 PDCD1LG2 EBF3 ANKRD55 NKX2-3 NXPH4 RAPH1 SASH3 KCNN3 RAVER1 C2orf72 PTGS2 SLC6A8 WNK4 LATS2 IGFL2 OR1J2 KIAA1671 TBC1D3 IHH SAMD13 CDK14 SLA ATOH1 CD38 TLR2 PRXL2A SH2D4A SSX3 KRABD1 ZBTB7C RFTN2 SATB2 PDCD1 SFN REG1B TREM1 CCL3L3 SCEL DHRS7C LGALS4 PIGZ SRRM3 CHDH ENTPD5 GRAMD1A GDPD3 PTGDS SUSD3 KIF26B EHF CKB LAMP3 PRR15 BMP4 ATG4D CEP170B GLT1D1 TRIM2 THBS2 EPHB3 TLR1 ADGRG3 DDR1 TNFRSF13C ETHE1 ARHGEF37 ENHO EPSTI1 TIMP1 SCNN1A RASSF5 EGR3 MAMDC2 COL4A5 DYRK3 GPR68 LAG3 PRIMA1 DDIT4L DQX1 NIPAL1 TCL1A RAPGEFL1 MID1 HAPLN3 IFNAR2 NLRP1 REG1A CPA6 IGFN1 EPCAM ARHGAP30 C19orf38 PAQR5 GSTO2 N4BP2L2 SLC7A4 SUGCT CRYM SLC22A23 TCN1 CADPS2 ABCA8 KYNU FOLH1 FAM167A MME KBTBD12 TMEM236 CBLC SLC39A2 SH2B2 LILRA1 ATP2C2 CCL2 MAGI3 LYN CLDN14 ITGAX CHN1 ASPG CHRDL2 IFIT3 LAMB4 LAPTM5 APBB1IP ORAI2 EPN3 GRAP AMACR KLK1 HMGCS2 IGSF9 ARRDC5 IRAK3 PTP4A3 ELFN2 SELL KLHL14 SERPINE1 ADA LY9 UGT2B10 NCR3 PDE11A CETP MYB IL11 TESC CCDC3 MLPH IFI6 ITPRID1 DLL3 MEX3D FCHSD2 TSPAN15 CALML4 HOXC4 TNFRSF18 KLRG1 PLXNC1 ELL2 GBA3 IL17RA GMFG BTG2 MX2 ABHD12B OR7C2 LOXL1 RHOV GRB14 PLAGL2 CYP27B1 MYOG SLC24A4 FGF2 LRIG3 TMEM125 KDF1 STAP1 FAT1 LDHC CACFD1 MYO7A SLC4A8 GCGR ASPN PIK3CD TSPAN1 MIER3 COL6A6 INHBA RIPK4 MYO5B BACH2 OVOL2 PITX2 GOLM1 KIAA1958 ADIRF CHST5 PTP4A1 ADORA2B FABP1 PREX1 HES2 PIM2 VCAM1 ZG16 SLC51B CCL4 DOK5 KLHDC7B COL11A2 PRLR ADAMTS10 MYO1D GALNT12 PRKCB TST UGT1A6 GPRC5C MICB RHBDF2 PLPP7 ZNF57 TIMD4 CXCR1 FXYD3 PDE6A THRB EGFL6 ALDH3A2 ARHGAP9 HCK DOP1B L1TD1 PGAP4 GUCY1A1 S100A9 MYH7B ALDH3A1 SLC2A5 MFSD6L VEGFC FGD3 AKR1B10 CRTAM FAR2 ISLR IRAK2 GUCA2A NALF1 UNC13B POPDC3 ADH6 MISP RSPO3 DZIP1L NUGGC TSPAN11 HAP1 NCF4 CYP2B6 ABHD17C RHOH FAAH KLF5 CHGB RARA ITGAM GUCY2C GABRA3 ALPK2 TNFSF13B LILRB4 FOXA3 NOSTRIN IL22RA1 AKR1B15 MS4A8 CCDC69 LCP2 MT-CO3 GGT6 GALNT7 GGT5 LY6E CABYR MST1R IL6 CDYL2 HNF4G PLS1 ARHGAP8 CYP1A2 SRGN PARP15 SLC23A3 F12 ESRRA ANTXR1 GPT FLRT2 BRINP3 SELENBP1 ADAMTS4 SPON2 GK TREML2 RABGAP1 GLCCI1 WNK2 SH3D19 DMTN LAT NLN CNTNAP2 PTPRF CMTM2 TMC4 PPP1R36 HOXA13 MS4A1 GAS1 ABCB11 VSIG10 PPM1K CCDC60 C8A JAK3 GNA11 GNLY INPP5J TRIM15 RGS1 NPY2R PLA2G4E DRAM1 MEOX1 HRH4 ATP8B1 CDH1 RIMBP3 PPARGC1B CDH26 CR1 TTPA PRR15L HEPH ASMT FCRL4 FOXP3 BMP8A TRAT1 MYF6 STPG3 CMBL CXorf65 THY1 EPPK1 THSD4 IL10RA ACAP1 EHD3 CR1L LTBP2 CEACAM3 ORM1 CR2 IFIT2 BCL2L15 HAS1 ADH1A STAT4 LBH GRAMD1B OR4X2 TUBB8 AIM2 CAMK2N1 AKR7L TTC39A KIRREL2 GREM1 TTC38 BMPER ALDH7A1 ACOX2 IL1RN RSPO1 CCR5 SLC29A2 PTGIR C4BPA VSTM2A NOX4 HTRA4 PARVG PGF IL21 ABCD2 IRF4 ADH1C MAP4K1 RUNX1 TSPAN7 PKP1 COBL AP1M2 PHLPP2 HSD3B1 HOPX PROM1 ST6GAL1 GPR153 PANK3 FAM47E ENPP3 AQP11 CES2 OR7G1 SUCLG2 CREB3L3 AKAP1 TLDC2 IFI44 BAIAP2L2 FKBP11 PHGDH S1PR1 GALNT14 IL31RA MYOCD PHGR1 R3HDML ZYG11A DGAT1 SLC16A10 GPR19 CATSPERZ BTNL3 C3orf80 TNFRSF8 SCIN EOMES PARM1 ADCY4 COL20A1 MEF2B PPARG GSTA5 SHROOM3 KLF4 CPXM2 TMEM54 AGPAT2 DDC CD300C CXXC4 APBA2 ECM2 NFATC1 COL12A1 PRUNE2 MBOAT2 AKT1S1 CYP26B1 CLDN3 NRARP ZAP70 PERP AKR7A3 UXT ARL14 LRRC19 TXNDC5 KRT23 ZNF714 GOLT1A TRAF3IP3 TTR TMEM53 HEPACAM2 SERPINA4 CTLA4 SNN TTLL4 PARD6B NR2F6 CXCL1 DNAJC22 GABBR2 NIPAL4 FLRT3 CXCR5 TAS2R39 ALOX5 SLC27A4 CATSPER1 VILL FHIP1A NOD2 LURAP1 PGA3 TM4SF5 BNC1 ANKRD44 SLCO5A1 FGFBP1 SLC16A4 ANXA2R C16orf54 TARP TRO FSTL1 CD83 CAPN13 TGFB3 C1orf226 PPP1R1C PDE4B KLK11 MYO1F SERF1B SAA2 CXCL2 DCX SUCNR1 PTPN3 BEST2 VPREB3 CYP2C18 NLRC3 SERPINI1 NR1H4 FAM47A SLC2A6 TIGIT TMEM91 TMEM139 JAKMIP3 S100A16 MSL3 CD3E SLC2A14 MNDA OPCML OR2T1 NNMT ACTL8 KRTAP4-12 CDS1 HHIPL1 SAT1 SLC3A1 TPST1 C1R MGP CDH23 FBXO43 TPD52L1 STX19 SMIM24 TMCC2 MYBL1 KRT18 SP140 TNFSF9 ARHGAP44 RRAD HBG1 CYP1A1 KRT12 APH1B ACTN4 FSIP1 ACOX1 BTK SPRY2 IGDCC4 MAGI1 FAP TPST2 IL13 DOCK8 FAM81A UGDH SPRYD7 CHMP4C JAZF1 AQP8 PKHD1L1 PEX11A ICAM4 ZNF469 LILRA6 PTK6 FLT4 CD5 LRRC15 SERINC2 GZMB TLR10 GFPT1 FPR2 EPS8L3 FOXD2 GREB1 GPD1L EHHADH ESPNL PPP1R18 NPY1R SHC3 TMEM97 TMEM184A SHANK2 EDIL3 TMEM74B RXFP4 SLC12A2 CCDC180 HOXD13 PDE9A INAVA CD72 VIL1 GCSAM LRRC31 PADI2 LMNB1 CD248 TGIF2LY SPAG4 BMP3 TM6SF1 HES6 INCA1 TRIM67 MUC5B LIPH CXCL13 MUC12 SOWAHC NLRP4 RGS19 RETNLB KRTAP23-1 FAM20A DLG4 TRPV4 PTPRCAP TMC8 PCDH20 BARX2 NTNG2 STK17B GBP2 PLEKHA5 PACSIN1 IFI16 NR4A3 NRAP AOX1 RHBDL2 HLA-DQA2 IL40 CD19 GJA8 PRSS2 ALDH1L1 CARD10 CCDC152 S100A8 ERBB2 HMGCR PLEK RIPOR3 GIMAP4 MECOM S100A14 ERBB3 DHCR24 DOCK2 LILRB2 ABCB1 TGFB2 DOCK11 GPR84 ENOX1 ARID3A TMEM253 METTL25B SLC35A3 IL27 ADAD1 FUT3 SPACA3 SLC16A1 MYO15B RASAL3 MMP25 CSRP2 QPCT CPZ BGN VSIG2 ARHGAP15 FNDC4 NME8 SLC12A5 ACY1 FCN1 CD80 ZBP1 IL2RB GRHL3 ELF3 ADAP1 B3GALT2 TCF21 RNF152 DAGLA RINL SBSN PLEKHA6 ARHGAP32 MPST PAPSS2 TMEM71 NYX ALOXE3 LSAMP S100A3 C12orf42 CHST11 PPARGC1A HES5 LMOD1 PADI1 KCNK17 AGER TNFRSF11A COL17A1 KCNJ15 PON3 ZC3H12A IL21R CXCL11 CD79B GUCY1A2 POF1B SLC16A5 STMN1 COLQ CRYBG2 BEND7 PILRA ATMIN TINAG CXCL5 NHERF4 MACROD2 TMEM35A SULT1B1 MMP3 MMP2 EVA1A HOXB9 SELP SLC1A3 EPHA1 GUCY1B1 FCMR FCAR CLRN3 FUT4 LTA SPRR2E MR1 PCSK9 STC2 CXCR6 ALOX5AP KLB SLC2A4 DENND2A DHRS9 GSC HSPA6 SELPLG CTSL ESPN ADAMTSL4 BCAT1 TTC22 ISX FAM153A SOX5 SACK1H CD7 PCDH19 GREM2 ADAM19 LILRB3 SLC2A13 ARHGEF6 ITGAL KCND3 KRT20 DUSP4 PFKFB3 HHIP ERICH5 PLXNA2 C2 PDX1 KBTBD11 KCNA3 MIXL1 LIMD2 UBD ARL4C CDHR5 FGF9 PKDCC C3orf70 TWIST1 TCF7L2 MUC2 KPNA7 HPDL SOAT2 LYPD6 CD247 WASHC2C ECRG4 DSE EFCC1 CIITA TLE2 OR51G2 SIGLEC14 INPP5D CD84 EBF1 HOXA10 TRPM4 APOH FGF1 PTK7 TIFA SNAI1 IL20RA TMEM154 HOXA2 FCER1G SLC1A1 NCAM1 MXRA5 CADM1 CLMN TRIM7 TNS4 GPX7 MNX1 C1orf162 FMO2 NEUROD1 NEU4 GIPC1 LLGL2 SLC38A4 TMC7 INSL3 GPRIN2 TRIM36 WFIKKN1 RFX6 FCRLB GAL3ST1 GP2 ANOS1 CHRM1 C2orf15 SCN5A CYTH4 SYTL3 VNN2 TM4SF4 SYT13 APOBEC3G SIT1 CD53 LARP6 SAG PRRX2 MYO1A GLP2R PRSS3 CELA3B ITPRIPL1 PARD3 CD70 MBOAT1 KLHL23 RETN PIK3CG MYO5C SPRR2A MEOX2 BTNL8 GALNT5 GJB2 KCNJ8 OPHN1 PPP1R1B SLC16A6 HNF1A TMEM132A HSD11B2 EPS8L1 TJP3 NXPE2 FOXQ1 CGREF1 BCL2A1 CACNB2 LSR GPD2 CEACAM1 SP110 CA4 CMAS MOGAT2 WNT11 LILRA3 CNTN3 KLK15 FABP2 PANK1 MUCL1 CNGB1 DOK4 IQSEC3 FMNL3 PTPRK RARB FOXD1 NR3C2 TEX11 CCR8 FER1L6 BTC PKD1L2 SLC60A1 SLC6A4 TAS1R3 TDO2 TBX10 SPTLC3 FGFR3 FASLG RETSAT PEX26 EVC SPINT1 RIC3 RAB29 GADD45B MECP2 PYHIN1 SYTL2 PKP2 CXCL3 PCOLCE BEST1 BTLA HERC5 FRMD3 XAF1 NALF2 NFKBIZ TXK FLT3 ICOS CDC50B KCP JUP ABCC8 MEDAG AGFG2 APOL4 GPR39 NEDD4L DRD5 JAKMIP1 SLC25A34 EPB41L4B CEACAM8 ZNF385D COL4A6 IGSF6 PTPRH ZSWIM5 TRIM10 RAVER2 NFKBID B3GALT5 ARID5A FSCN1 CSF3 LAD1 HMSD PARP8 LTB4R2 CD9 CYRIA MAP7 SIRPG GDPD2 ELOVL5 NCF1 SALL4 COL15A1 RAB19 C5AR1 CEMIP KCNAB2 RGL4 DEFA3 B3GNT6 NDNF GIPC2 MMP9 CARMIL1 UGT2B15 CLU LGR4 PLEKHO1 PRKAA2 CD1A TNXB SLC23A1 GULP1 ACOXL CGN TMEM63C XK TSPAN32 SSTR1 TXNDC11 MEP1B EDN3 SPIRE2 PKDREJ SYTL4 MARVELD3 CLEC18B PLCB4 PRB3 FADS1 KCNIP4 MPZL2 HOXB7 FCRL1 ACSL1 CENPP LUZP2 RASSF2 CHAC1 LRRK2 SAMD9L ACVR1C FCGBP ITGA5 RCN3 ABTB3 CDX1 PIK3AP1 DPRX ITGB4 C1orf115 PRRG2 S1PR4 ADGRV1 CAMK1G ZNF575 SOCS3 BCL2L11 RAB6D EMB RUNX3 HR MARCO B4GALNT3 TTBK1 MGAT1 KMO CDKN2B IFNG CAPN5 OGN ZBED2 SULT2B1 DENND3 STKLD1 ANGPTL2 FRMD5 CCN4 SEMA6A PCSK5 SLC9A2 CHI3L1 CA2 TRIM31 PRRX1 ADM SLFN12 GSDME CCL18 SERPINB9 CTHRC1 ADAM12 HCLS1 SLC35D3 STAP2 P2RY13 SLC9A3 BHLHE22 NDRG2 SIGLEC12 ASAP1 WIPF1 COL24A1 H1-1 ELMO3 FRG2C CASP4 SLC6A19 SCN4B IDO1 GCG TPM1 CLDN8 FIBIN KCNA2 RASGRP2 CYTIP ERCC2 B3GALT1 RAB39B CD27 PHOSPHO1 FNDC1 FAM209B SPDEF LGALS1 COL1A2 BDH1 SERPING1 PROM2 LAMP5 TMPRSS4 LDHD EPS8L2 COL7A1 FUT2 CDH16 IGF2BP3 CMTM7 SH3RF1 DHRS11 SEMA4D RDH5 TWIST2 PNOC DERL3 PLA2G12B GBP1 PCED1B RAX SH3GL3 CD180 UGT2B7 FCRL3 C11orf86 TMEM158 TASL SHISAL2A DPP10 SCPEP1 CD69 FPR1 OVOL1 BLK CCL3 PHACTR3 NFE2 DNAJC5G GATA6 CCDC80 TUBB4A SMR3A TMEM131L OSM EPOP NHSL3 GRHL2 UCN2 EDN2 IL1A ARG2 CORT ELOVL6 PDPN VSX1 LIMA1 PABPC1L ZNF774 DAB1 FCGR2A ITPKA PKD2L1 CD226 RFLNA WDTC1 KIRREL3 HPR SPMIP6 SEMA7A TMEM98 CPNE5 GPC3 SMCO2 MARK4 TMEM121B CCN1 FYN NPBWR1 CCR4 PLAU PIP5K1B CA1 PTPN7 BEST4 PSMA8 MMP19 CRYL1 PLEKHH1 PHYH KRT83 IFI44L CXCL9 DISP2 IL2RA HRCT1 SOCS1 CHRM3 MAP3K7CL CD8A HSF5 NRIP3 FMNL1 CD28 MGST1 RBMY1B OAS2 ISL2 UGT8 LRATD2 ANKRD9 KLF7 FGFR2 CXADR P2RY8 CCL25 LAT2 PKP3 BCAS1 SNX29 TMEM163 NXPE3 SULF1 POPDC1 PCK1 HS3ST3B1 SPI1 KRTCAP3 FCRL5 GUCA2B HSD17B2 SFRP2 SAMD12 CTNND1 LOXL4 GPR18 SLC67A1 CSGALNACT1 RERGL LCP1 GJA4 NUDT12 GPRC5A PFKFB2 SIGLEC9 INF2 CLTB TMPRSS2 BTN2A2 MPP7 GPR183 PRDM8 IL16 TMIGD1 PTPN20 NFAM1 NQO1 ERN2 FZD5 ATP1B1 NXPE4 EVI2B PPP1R14D TCL1B ANKRD40CL LILRA4 HK3 SPRR1A PTPRN2 HAVCR1 ITPRIP CYP7B1 C1QTNF6 LMO7 PCDH1 P2RY6 NKAIN2 SYTL5 TRIL ANK1 FUT7 SORCS2 IRF7 TUBAL3 SEMA4G IL23A KRT73 PTPRR MAPK12 FCRLA P2RY1 NLRC4 SLC2A3 IL10 LST1 DSG2 RAB31 CD300A IFITM2 RAP1GAP SRMS TXLNB DCDC2 CPT1C TMEM144 PNLIPRP3 NPNT OR10H2 IPCEF1 CRIPTO S100A4 TNIP3 SEC14L1 DIPK2B GRTP1 AQP7 S1PR3 CTSV GPR35 POPDC2 DRC1 C11orf52 CSTA HCAR3 FAM162A TRIB2 CANT1 PTCH1 RASEF C6orf132 EVC2 STRA6 ABCC3 CD6 SPINK2 SLAMF8 LAX1 PCBP3 ACADS UNC5C FUT5 CYP2C9 HSD11B1 TNMD DEFB4A PALM2AKAP2 BPIFB2 SLC4A4 CLYBL FNDC9 AMOT FAM90A10 SLC6A6 KCNK10 BCL6 FAM184A FUT6 REEP1 CLEC4D SIGLEC5 CYSLTR1 ACAN CCL22 PRSS1 OCLN WNT5A TTLL12 LSP1 STAT1 SOWAHA IMPA2 G0S2 LRRC8C CCDC68 TDRD9 FSTL4 ST3GAL2 TMED6 MS4A14 TMEM40 RNF170 MYOT ADGRF5 GLOD5 PVRIG ARHGEF26 TMPRSS3 COL27A1 NR0B2 APOL3 CENPV PKIB FCGR2C GSAP SST NIBAN3 NINJ1 COL5A2 NR5A2 ODAM ENTREP2 DYSF ME3 GLYCTK SLAMF7 LKAAEAR1 GHSR TNFRSF6B TNFRSF9 ARG1 NOX1 NWD2 SOX6 CD1C VIPR1 COL5A3 CHST15 MT-CO1 CLEC17A CFI CERCAM TMT1B HVCN1 LY96 IL12RB2 TCEA3 CKMT1A MMP7 FXYD5 ETV7 HHEX CD48 ELOVL2 ACSL4 SPTBN4 YIF1B TGM2 SPP1 DAPP1 RSPO2 P2RX5 HECW2 ICAM1 MT-CO2 CFB C5orf52 CHRM4 ADAM23 MVB12A TMEM61 CORO2A DENND1C ADAMTS18 TYRP1 THEMIS2 NID2 NRCAM FFAR2 CDH17 CES3 F5 CD79A SIX4 CHIT1 XBP1 COL8A1 CRB3 TAFA1 CUBN MDGA1 C19orf33 PLCG2 OR1S2 SELE EPB41L5 TMEM171 ENTREP1 RASGRP1 SULT1A2 OLFML2A TNFRSF4 A1BG ARHGAP24 P2RX7 C9orf152 NAMPT SLC17A4 MSC ATXN2L PLXDC1 SVOP MYZAP CHRM2 RGCC NDOR1 DLG3 SCGB1A1 SH3BGRL2 TRABD2A PPFIA3 MB MICAL2 ADD2 OR13A1 KCNK1 MAPK13 KLK3 CACNG6 TTYH1 HIGD1A PCCA CLCN2 SYBU CALHM6 ENDOD1 HIVEP3 STAC DENND5A FADS2 POU2F2 GBP4 SIX1 LCN15 PLCE1 IL24 FLNB WDFY4 DOK3 ADGRL3 P2RY10 HSPB3 GALE ADTRP FAM124A PITPNM3 GPA33 PTPRC SDCBP2 FBXO2 HNF4A RUNDC3B UBTD1 MMP12 LRFN2 RAC2 CRABP2 SLC39A5 HS3ST3A1 MFAP2 SACK1F AK1 GCA PSTPIP1 ADGRE2 SORD LILRA5 SACK1E DGAT2 USP2 CDKL1 GSTA2 TFEC KRT19 DNMBP FAM78A SIAE MRAS CSGALNACT2 GABRB2 TNFAIP2 ZP3 CEBPB SULT1A4 SH3RF2 CLEC12A ADH4 FCN3 EGFLAM IFNLR1 SLC45A3 CROT HOXA3 CORO1A SEZ6 CSF2RB SNORC ARSD ANKS4B CST7 CXCL6 COXFA4L2 EGR2 SAMSN1 DDAH1 TSPAN6 MMP1 SIRPB2 GALNT3 ENPP1 SOWAHB CD163 KAZALD1 TP53INP1 PHOSPHO2-KLHL23 GPR37L1 CD2 ATP2B4 TINCR RHEBL1 CLEC7A DSC2 CAPN9 LRRC1 CXCR4 RAB17 ARFGEF3 PPP1R9A CD3D NIBAN1 AAK1 NPTX2 TRIM46 HOXA7 GJB1 B3GNT8 UGT1A8 ACOD1 CLDN7 TONSL PROK2 GBP5 VWC2 NOXA1 COL22A1 TLR6 PTGES LGALSL WSCD2 CARMIL3 ADGRA2 DPH6 RIMKLA RASSF4 PAWR LCK DEFB1 SLITRK6 GCNT2 TENM4 MARVELD2 CXCL8 ZFHX4 ALPL ZNF704 ACOT4 FJX1 MAOA CCL19 NEFH OR1S1 KLHL34 AGMAT ZNF219 CALR3 CNNM4 CAPN8 SCNN1B FMO5 CCR1 SLAMF6 KLHL6 CDC42BPG C10orf53 C8G PIWIL2 ARMH1 OTC CHST2 HCST A1CF CAMP SLC26A3 NHSL1 TAS2R50 SPR CD274 CD82 TNC IKZF3 SGCD CYP2J2 ACR TBX21 GRID2IP NCF2 TPRN IKBIP COL9A3 LYPD1 FGF11 MAK EVI2A PDE3A POU2AF1 DBNL ENTHD1 ANK3 EPHB6 TOGARAM2 NR1I2 CA7 NAPSA EFNA3 APOBEC3H STARD10 MZB1 ARHGEF16 COL1A1 BANK1 C1orf210 IL18RAP LRRC4 MUC20 AQP9 OR3A2 CLDN4 TLR9 KCNV1 WDR86 GOT1 MAL2 FMO1 MEST LDLRAD2 ENTPD1 SACK1B TMEM45B PTGDR2 PHB1 SCGN SLAMF1 ELAPOR1 FAM135B SH2D1A TUBB4B S100A12 CLIP4 C1S SLC10A5 SLC16A11 WSCD1 TTN CLDN23 CXCL10 SYT11 LRRC14B ADAMTS2 BICD1 LRRC66

Column: Table1.XLSX-string_interations-node1; Table1.XLSX-string_interations-node2
Caption: Click here for additional data file
Genes (15): LYN HCK SELE PTAFR CXCR2 TREM1 FPR2 TNFAIP2 NCF2 CXCR1 TAGAP FPR1 LST1 CLEC12A TLR2
